Paper: PMC5436636
Gene lists read by software from the paper's tables and supplementary files (Rummagene). Names were converted to human gene symbols, whatever the organism studied; row order is not kept.

Column: pcbi.1005495.s003.xlsx-Mtb-ID
Caption: Data are in the supplementary file "**S1 Data**  Sequence data and sampling times of analysed actual datasets.(XLSX)  Click here for additional data file
Genes (19): KRT37 KRT32 KRT20 KRT10 KRT17 KRT18 KRT25 KRT40 KRT24 KRT14 KRT31 KRT16 KRT38 KRT27 KRT19 KRT15 KRT34 KRT39 KRT36
